Paper: PMC11884789
Gene lists read by software from the paper's tables and supplementary files (Rummagene). Names were converted to human gene symbols, whatever the organism studied; row order is not kept.

Column: elife-103259-supp1.xlsx-Sheet1-Unnamed_1
Genes (24): AP2A2 DHX9 EPB41L5 GABRA1 H2AJ H2BC12 HNRNPA1 HNRNPH2 HNRNPM HNRNPU HSPA1B HSPA8 MAP4 NRL PFKM PRPF19 RHO RPL23A SLC1A3 SLC25A11 SLC2A1 STRBP YBX1 ZNF326

Column: elife-103259-supp2.xlsx-RBPs-Unnamed_1
Genes (53): CAMK2B CRX DDX17 DDX31 DDX3X DDX5 DHX9 EFTUD2 ELAVL1 HNRNPA2B1 HNRNPA3 HNRNPC HNRNPDL HNRNPF HNRNPH2 HNRNPK HNRNPL HNRNPM HNRNPR HNRNPU HNRNPUL2 KHDRBS1 LUC7L2 MYEF2 NONO NR2E3 NRL PCBP1 PKP4 PRPF19 PRPF8 RBM12B RBM14 RBM39 RBMX RPL4 RPL6 RPL7 RPS3A RPS8 SFPQ SNRNP200 SNRNP70 SNRPB SRSF1 SRSF3 SRSF6 SRSF7 SUGP2 THRAP3 TRA2A U2AF1 U2AF2

Column: elife-103259-supp2.xlsx-All_Bovine_High_Fraction_IP-Gene
Genes (687): A2ML1 AAK1 ABI2 ABLIM1 ABLIM2 ABLIM3 ACAD8 ACIN1 ACTA2 ACTB ACTG1 ACTG2 ACTN1 ACTN4 ACTR2 ADAM22 ADD1 ADD3 AFDN AFG2A AFG3L2 AGT AHCYL2 AIFM1 AIPL1 AKAP7 AKR1B1 ALB ALKBH5 ALYREF ANK2 ANO1 ANO5 AP2A1 AP2A2 AP2B1 AP2M1 AP3B1 APOM AR ARAP1 ARF3 ARGLU1 ARHGAP28 ARL3 ARL6IP4 ARVCF ASRGL1 ATP1A1 ATP1A3 ATP1A4 ATP1B1 ATP1B2 ATP2B1 ATP4A ATP5F1A ATP5F1B ATP5F1C ATP6V1H BACH1 BCLAF1 BFSP2 BGN BLK BMP15 BRIX1 BSN BTBD17 C19orf85 C1QC C1QTNF7 CALD1 CAMK2A CAMK2B CAMK2D CAMK2G CAMKV CAPN8 CAPZA1 CAPZA2 CAPZB CASKIN1 CASKIN2 CASZ1 CAT CAVIN1 CBX8 CCDC177 CCDC88A CCNI2 CDC42BPA CDC42BPB CDC5L CDH2 CDH4 CDH7 CDK5RAP2 CENPV CFAP206 CFL1 CHTOP CLASP2 CLEC5A CLK4 CLTC CMAS CNGA1 CNGA4 COG2 COL1A1 COPA CORO2B COXFA4 CPNE9 CPSF6 CRMP1 CROCC CRX CRYAB CRYBG2 CSN1S1 CSN2 CSRP2 CTBP2 CTNNA1 CTNNA2 CTNNB1 CTNND1 CYFIP2 CYTH4 DAZAP1 DBN1 DCLK1 DDX1 DDX17 DDX23 DDX31 DDX3X DDX5 DEK DELE1 DENND3 DHX15 DHX30 DHX33 DHX9 DLAT DLG4 DLST DMTN DMXL2 DNAH8 DOCK7 DOP1A DPYSL2 DPYSL3 DPYSL5 DSG1 DSP DTNA DUSP19 DYNC1H1 DYNLL2 EEA1 EEF1A1 EFCAB8 EFTUD2 EIF4A1 EIF4A3 ELAVL1 ENO1 ENO2 EOMES EPB41 EPB41L2 EPB41L3 EPM2AIP1 ERBIN ERH ESPN ESRRA EWSR1 FAM131A FAM169A FAM171A1 FAM171A2 FAM178B FAM184B FAM217B FAM47E FAR1 FARSA FBL FBLL1 FEM1C FKBP6 FLII FLNA FRS2 FRYL FUS GAP43 GAPDH GAPDHS GFAP GLUL GMIP GNA13 GNAO1 GNAT1 GNB1 GNB5 GPHN GPX4 GSN GSTM3 GTF2I GUCY2D H1-10 H1-2 H2AC20 H2AZ2 H2BC21 H3-3A HADHB HDX HK1 HMGB1 HMMR HNRNPA1 HNRNPA2B1 HNRNPA3 HNRNPC HNRNPD HNRNPDL HNRNPF HNRNPH1 HNRNPH2 HNRNPH3 HNRNPK HNRNPL HNRNPLL HNRNPM HNRNPR HNRNPU HNRNPUL1 HNRNPUL2 HP1BP3 HSBP1 HSPA12A HSPA1A HSPA6 HSPA8 HSPA9 HSPB1 HSPD1 IDH2 IDH3B IFT56 IGK IL17RA IL6ST ILF2 ILF3 IMMT INA INPP5E IQSEC1 IQSEC3 IRAK1BP1 ITGA2B ITGB4 JUP KCNT2 KHDRBS1 KHDRBS3 KIAA1217 KIF2A KIF5B KL KLHL3 KPNB1 KRAS KRT1 KRT10 KRT12 KRT14 KRT17 KRT18 KRT19 KRT2 KRT3 KRT4 KRT5 KRT6A KRT7 KRT75 KRT79 KRT82 LAMA4 LANCL2 LATS2 LCE1B LEKR1 LENG8 LIMA1 LIMCH1 LIN7A LIN7C LMNA LMNB1 LMNB2 LRRD1 LRRFIP2 LUC7L LUC7L2 LUC7L3 MACROH2A1 MAN2B1 MAP10 MAP1A MAP1B MAP2 MAP3K20 MAP4 MAP6 MAPK1 MARCKS MARCOL MATR3 MCM10 MDN1 MECP2 MEPCE METTL3 MKRN2 MLF2 MPP2 MPP4 MPRIP MRC2 MRPL40 MSI1 MSI2 MYEF2 MYH10 MYH11 MYH14 MYH9 MYL6 MYL9 MYO18B MYO1B MYO5A MYO6 MYO7B MYOM2 NAALADL1 NACA NBL1 NCKAP1 NCOA5 NDFIP1 NEFH NEFL NEFM NEMF NEXMIF NIPSNAP1 NOBOX NOL8 NONO NOP10 NOP56 NOP58 NPC1 NPM1 NR2E3 NRK NRL NRP1 NSF NTAN1 NUBP2 NUCLEOLIN NUDT21 NUMA1 OLFML2A OR51G2 OTUD7A PABPC1 PABPC4 PARP1 PCBP1 PCBP2 PCBP3 PCBP4 PCK1 PDCD1LG2 PDE6A PDE6B PDHA1 PDHB PDHX PDPK1 PDZD11 PDZRN3 PEX19 PFKL PFKM PFKP PFN2 PGAM5 PHC2 PHLPP1 PIGG PIK3R1 PITPNM2 PKM PKP4 PLCH1 PLD5 PLEC PLEKHA5 PLEKHA6 PLEKHA7 PLEKHB1 PLRG1 PNLIPRP1 POLDIP3 POLR3E POU4F3 PPP1CB PPP1CC PPP1R13L PPP1R9A PPP1R9B PRAG1 PRDX1 PRDX2 PRKACB PRKCA PRKCB PRKCH PRKCSH PRKRA PRP4K PRPF19 PRPF38A PRPF40A PRPF6 PRPF8 PRPH PRPS2 PRSS23 PSPC1 PTBP1 PTBP3 PUF60 PURA PURB PYCR2 PYGB QRICH2 RAB10 RAB15 RAB5C RALY RANBP3 RAP2C RBBP4 RBBP8 RBM12B RBM14 RBM15 RBM25 RBM39 RBM45 RBM4B RBM8A RBMX RCN2 RGR RHO RHOC RIC8B RLBP1 RNF2 RPL10A RPL10L RPL11 RPL12 RPL13 RPL13A RPL14 RPL15 RPL17 RPL18 RPL18A RPL19 RPL22 RPL23 RPL27 RPL28 RPL30 RPL31 RPL32 RPL34 RPL35 RPL35A RPL36 RPL36A RPL37A RPL38 RPL39 RPL3L RPL4 RPL6 RPL7 RPL7A RPL8 RPLP0 RPS11 RPS13 RPS14 RPS15A RPS16 RPS18 RPS19 RPS2 RPS20 RPS23 RPS25 RPS26 RPS27 RPS27A RPS28 RPS3 RPS3A RPS6 RPS7 RPS9 RS1 RTCB RTRAF RYR2 SAFB SAFB2 SARM1 SART1 SDHA SELENOH SEPTIN11 SERPINB6 SESN3 SF3B1 SF3B2 SF3B3 SFPQ SHISAL1 SIPA1L1 SIPA1L3 SLC12A6 SLC16A1 SLC1A3 SLC25A11 SLC25A22 SLC25A3 SLC25A4 SLC25A5 SLC25A6 SLC2A1 SLC32A1 SLC6A11 SLK SLTM SMARCD1 SMC3 SMU1 SNAP25 SNAP29 SNRNP200 SNRNP40 SNRNP70 SNRPA SNRPB SNRPD2 SNRPD3 SNRPE SNRPF SNW1 SNX2 SON SORBS1 SORBS2 SPAG11B SPAG5 SPATA19 SPEF2 SPTAN1 SPTBN1 SRCIN1 SRRM1 SRRM2 SRSF1 SRSF10 SRSF11 SRSF2 SRSF3 SRSF5 SRSF6 SRSF7 STARD10 STXBP1 SUCLG1 SUGP2 SV2A SYCP2 SYNCRIP SYT1 TARDBP TBC1D32 TBC1D9 TBCD TBCK TBX20 TBX4 TCHH TCP1 TCP11 TDRD6 TEKT1 TGM2 THRAP3 TJP1 TJP2 TMOD2 TMOD3 TNS4 TOM1L2 TPM1 TPM3 TPM4 TRA2A TRA2B TRIM36 TRIM39 TSLIG3B TTC7A TTLL2 TUBA1C TUBA4A TUBB TUBB2A TUBB3 TUBB4A TUBB4B TUFM TULP1 TXNRD2 U2AF1 U2AF2 UBC UNC119B USP37 UTP14A UTRN UXS1 VDAC2 VIM VWA2 WASF3 WDR81 YBX1 YLPM1 YWHAE YWHAG YWHAZ ZFP64 ZFR ZNF248 ZNF326 ZNF385A ZNF438 ZNF614 ZNF638 ZP4

Column: elife-103259-supp3.xlsx-Sheet1-Supplementary_file_3_Comparison_of_proteins_that_interact_with_R-loops_in_different_studies_to_RBPs_identified_in_NRL_interactome
Genes (417): AATF ABCF1 ACIN1 ADAR ADARB1 ADARB2 AHCTF1 AKAP17A ALDOA ALYREF AP2M1 APOBEC3C ARGLU1 ASNS AURKB BAZ1B BAZ2A BMS1 BRD7 BRD9 BRIX1 BUB3 C1orf35 CBX3 CBX5 CBX8 CCDC137 CCDC59 CCDC86 CCT2 CCT3 CCT4 CCT6A CCT8 CDC40 CDC5L CDCA8 CDYL CDYL2 CEBPZ CENPC CENPV CFL1 CHLSN CHTOP CLIC4 CLTC CMAS COIL CORO1A CRNKL1 CTCF CWC25 DCAF13 DDB1 DDX1 DDX17 DDX18 DDX21 DDX23 DDX24 DDX27 DDX31 DDX39A DDX39B DDX41 DDX46 DDX47 DDX5 DDX50 DDX52 DDX54 DDX56 DDX6 DEK DHX15 DHX30 DHX36 DHX9 DKC1 DNAJA3 DNMT1 DNTTIP2 DPYSL5 EBNA1BP2 EEF1G EEF2 EFTUD2 EIF2AK2 EIF2S1 EIF3D EIF3F EIF3I EIF4A3 EIF5B EIF6 ELAVL1 EMG1 ENO1 EPHB6 EPPK1 ERH FBL FBXO31 FCF1 FIP1L1 FKBP4 FRG1 FTSJ3 FUS FXR1 G3BP2 GAR1 GNAI3 GNL2 GNL3 GNL3L GPATCH4 GRWD1 GTPBP4 H1-0 H1-10 H1-5 H3C15 H4C1 HEATR1 HNRNPA0 HNRNPA2B1 HNRNPA3 HNRNPAB HNRNPC HNRNPD HNRNPDL HNRNPF HNRNPH1 HNRNPH2 HNRNPH3 HNRNPK HNRNPL HNRNPM HNRNPR HNRNPU HNRNPUL1 HP1BP3 HSP90AB1 HSPA1A HSPA4 HSPA8 IGF2BP1 IGF2BP3 ILF2 ILF3 IMP3 IMP4 INCENP ISG20L2 KCNK1 KIF23 KMT2A KNOP1 KPNB1 KRI1 KRR1 LARP1 LARS1 LBR LLPH LUC7L3 LYAR MACROH2A1 MAK16 MAP4 MATR3 MBD2 MCM3 MCM5 MED19 MEPCE MFAP1 MKI67 MND1 MOV10 MPHOSPH10 MRTO4 MTREX MYBBP1A MYH9 MYO1C NACA NAT10 NCBP1 NCOA5 NGDN NHP2 NIFK NKRF NLE1 NOC3L NOC4L NOL10 NOL11 NOL12 NOL6 NOL7 NOLC1 NONO NOP10 NOP16 NOP2 NOP53 NOP56 NOP58 NPM1 NPM3 NSA2 NSD2 NUCKS1 NUCLEOLIN NUMA1 NVL NXF1 PA2G4 PABPC1 PABPC4 PAFAH1B3 PAK1IP1 PARP1 PARP2 PCBP1 PCNA PDCD11 PES1 PFN1 PGAM5 PGK1 PHGDH PHIP PINX1 PLEC PLRG1 POP1 PPAN PPIA PPIG PPP1CB PPP2R1A PRDX1 PRDX6 PRKDC PRP4K PRPF19 PRPF3 PRPF4 PRPF40A PRPF8 PSIP1 PSMC3 PSME1 PTBP1 PTPRC PUM3 PWP1 PWP2 RAB7A RACK1 RAI1 RALY RARS1 RBBP6 RBM12B RBM14 RBM15 RBM22 RBM25 RBM28 RBM34 RBM39 RBM8A RBMX RBMX2 RBMXL1 RCC2 RCL1 REXO4 RIOX1 RNPS1 RPF1 RPF2 RRP1 RRP12 RRP15 RRP1B RRP7A RRP8 RRP9 RRS1 RSBN1 RSL1D1 RSL24D1 RTRAF RUVBL2 SAFB SAFB2 SART1 SART3 SCAF1 SENP3 SERBP1 SF3B2 SF3B6 SFPQ SLC25A5 SLTM SMARCA5 SND1 SNIP1 SNRNP200 SNRNP70 SNRPA1 SNRPC SNRPD1 SNRPD2 SNRPD3 SNRPE SNRPF SNRPG SNU13 SNW1 SON SP110 SPOUT1 SRP14 SRP72 SRP9 SRPK1 SRPK2 SRRM1 SRRM2 SRSF1 SRSF10 SRSF11 SRSF4 SRSF5 SRSF6 SRSF7 SRSF9 SSRP1 STAU1 STAU2 STRAP STRBP SUPT16H SURF6 SUV39H1 SYNCRIP TAF15 TARBP2 TARDBP TBL3 TCOF1 TCP1 TENT4B THRAP3 TNFAIP2 TOP1 TOP2A TRA2A TRA2B TSLIG3A TSR1 TTF1 U2AF1 U2AF2 U2SURP UHRF1 UPF1 USP10 USP36 UTP11 UTP14A UTP15 UTP18 UTP23 UTP4 UTP6 VARS1 VDAC2 VIM WDR12 WDR3 WDR36 WDR43 WDR46 WDR55 WDR74 WDR75 XAB2 XRN2 YBX1 YBX3 YTHDC1 YWHAE YWHAG ZC3H11A ZC3H15 ZC3HAV1 ZCCHC17 ZFR ZMYND11 ZNF207 ZNF280C ZNF326 ZNF512 ZNF593 ZNF616 ZNF668 ZNF800

Column: elife-103259-supp3.xlsx-Sheet1-Unnamed_1
Genes (776): AARS1 ABCE1 ABCF1 ABCF2 ACADVL ACAP1 ACAT1 ACIN1 ACLY ACO2 ACP1 ACTB ACTR3 AFDN AGK AGO2 AGPS AHCY AHNAK AHSA1 AIFM1 AIMP1 AIMP2 ALDH18A1 ALDOA ALYREF ANKHD1 ANKRD17 ANXA2 ANXA6 AP2A1 AP2B1 AP3B1 AP3D1 APEX1 API5 APOBEC3C AQR ARCN1 ARF4 ARHGAP17 ARHGAP4 ARHGEF1 ARHGEF2 ARID1A ARPC2 ASCC3 ATAD3A ATIC ATP1A1 ATP2A2 ATP5F1A ATP5F1B ATP5F1C ATP5MG ATP5PD ATP5PO ATXN2L BCLAF1 BTK BUB3 BUD31 C1QBP CACYBP CAD CAND1 CANX CAP1 CAPRIN1 CAPZA1 CAPZB CARM1 CCAR1 CCAR2 CCDC47 CCNT1 CCT2 CCT3 CCT4 CCT5 CCT6A CCT7 CCT8 CDC5L CDC73 CDKN2AIP CFL1 CHAF1B CHD4 CHERP CIRBP CKAP5 CLASP1 CLINT1 CLIP2 CLTC CLUH CMAS COPA COPB1 COPB2 CORO1A CORO1C CPSF1 CPSF7 CRYZ CS CSDE1 CSE1L CSNK1A1 CSNK2A1 CSNK2A2 CTPS1 CUL3 CUL4A CYFIP2 DAP3 DARS1 DAZAP1 DDB1 DDB2 DDOST DDX1 DDX17 DDX18 DDX21 DDX23 DDX3X DDX41 DDX46 DDX49 DDX5 DDX6 DECR1 DENND3 DHX15 DHX16 DHX29 DHX30 DHX36 DHX37 DHX38 DHX9 DIAPH1 DIMT1 DIP2B DIS3 DIS3L DKC1 DLST DNAJA1 DNAJA2 DNAJA3 DNAJC13 DNAJC2 DNAJC8 DNMT1 DOCK10 DOCK2 DOCK8 DRG1 DSG1 DSP DYNC1H1 EEF1A1 EEF1B2 EEF1D EEF1G EEF2 EEFSEC EFTUD2 EHD1 EHD4 EIF2A EIF2AK2 EIF2B4 EIF2D EIF2S1 EIF2S2 EIF2S3 EIF3A EIF3B EIF3C EIF3D EIF3F EIF3L EIF4A1 EIF4A3 EIF4G1 EIF4G2 EIF5A EIF5B ELAVL1 EMC1 EMD EMG1 EML4 ENO1 EPRS1 EPS8 ESYT1 ETF1 EWSR1 EXOSC10 EXOSC2 EXOSC3 EXOSC4 EXOSC6 EXOSC9 EZR FAM120A FARSA FARSB FASN FBL FEN1 FERMT3 FIP1L1 FKBP3 FLG2 FLII FLNA FMNL1 FN1 FNBP1 FRG1 FSCN1 FUBP1 FUS FXR1 G3BP2 GAPDH GART GCN1 GEMIN5 GFPT1 GIGYF2 GNAI2 GNL3 GOLGA2 GTF2B GTF2F1 GTF2I GTPBP4 H1-5 H4C8 HADHA HADHB HARS1 HBS1L HCFC1 HDAC1 HDAC8 HDLBP HEATR1 HELLS HLA-A HLA-DQB1 HLA-DRB1 HMGB1 HMGB2 HNRNPA0 HNRNPA1 HNRNPA2B1 HNRNPA3 HNRNPAB HNRNPC HNRNPD HNRNPDL HNRNPF HNRNPH1 HNRNPK HNRNPL HNRNPM HNRNPU HNRNPUL1 HNRNPUL2 HRNR HSD17B12 HSD17B4 HSP90AA1 HSP90AB1 HSPA14 HSPA1A HSPA5 HSPA8 HSPA9 HSPB1 HSPD1 HSPH1 HUWE1 HYOU1 IARS1 IDH2 IFI16 IGF2BP1 IGF2BP3 IK ILF2 ILF3 IMMT IMPDH2 INPP5D IPO5 IPO9 IRF4 JUP KARS1 KHDRBS1 KHSRP KIF22 KIF2A KIF5B KIFC1 KPNA2 KPNA3 KPNB1 KPRP KTN1 LARP1 LARP4B LARS1 LBR LCP1 LDHA LETM1 LIG3 LMNA LMNB1 LMNB2 LONP1 LRPPRC LRRC47 LRRC59 LRRFIP1 LSM14A LSP1 LTV1 LYAR MACF1 MAP1S MAP4 MAP4K1 MAPRE1 MARCKS MATR3 MBNL1 MCM2 MCM3 MCM4 MCM5 MCM6 MCM7 ME2 METAP2 MKI67 MNDA MORF4L1 MOV10 MPG MRPL12 MRPS7 MS4A1 MSH2 MSH3 MSH6 MSN MTDH MTHFD1 MTHFD1L MTREX MX1 MYBBP1A MYH9 MYL12A MYO1C MYO1E MYO1G MYO5A MYO6 MYO9B NAA25 NAP1L1 NAP1L4 NARS1 NAT10 NCAPD2 NCAPG NCAPH NCF1 NCF2 NCKAP1L NCOA5 NDUFA9 NDUFS1 NDUFS2 NDUFS3 NFKB1 NFKB2 NIFK NKRF NMT1 NOC4L NOL6 NONO NOP2 NOP56 NOP58 NOSIP NPM1 NPM3 NSUN2 NSUN5 NUCLEOLIN NUDC NUDT21 NUFIP2 NUP133 NUP153 NUP155 NUP160 NUP205 NUP210 NUP214 NUP54 NUP58 NUP93 NUP98 OAS3 OTUD6B P4HB PA2G4 PABPC1 PABPC4 PAICS PARP1 PARP14 PCBP1 PCBP2 PCF11 PDCD11 PDIA3 PDIA5 PDIA6 PDS5A PDS5B PEG10 PFKL PFKP PFN1 PGAM5 PGK1 PHB1 PHB2 PHGDH PIP4K2A PIP5K1A PKM PLCG2 PLD1 PLEC PLEKHO1 PLRG1 PNKP PNN PNO1 PNPT1 POLB POLD1 POLDIP3 POLR1A POLR1F POLR1G POLR2A POLR2B POM121C POP1 PPA1 PPIA PPIB PPP1CC PPP1R10 PPP2R1A PRDX1 PRDX5 PRKDC PRKRA PRMT1 PRMT5 PRPF19 PRPF3 PRPF31 PRPF4 PRPF40A PRPF6 PRPF8 PRRC2A PRRC2C PSIP1 PSMC1 PSMD2 PSMD3 PSMD6 PSPC1 PTBP1 PTBP3 PTPN1 PTPN6 PUF60 PUM1 PWP1 PWP2 PYCR1 PYM1 RAB11A RAB7A RAC2 RACK1 RAD50 RAE1 RALY RAN RANBP2 RARS1 RASAL3 RAVER1 RB1 RBBP4 RBBP6 RBM14 RBM15 RBM25 RBM26 RBM27 RBM3 RBM39 RBM4 RBM5 RBMX RCC2 RECQL RFC1 RFC3 RFC4 RFC5 RFTN1 RIGI RNASEH1 RNASEH2A RNASEH2B RNASEH2C RNF213 RPA1 RPA2 RPL10A RPL11 RPL12 RPL13 RPL13A RPL15 RPL17 RPL23 RPL23A RPL24 RPL26 RPL27 RPL3 RPL30 RPL38 RPL4 RPL5 RPL6 RPL7 RPL7A RPL9 RPLP0 RPLP2 RPN1 RPN2 RPRD2 RPS10 RPS11 RPS12 RPS13 RPS14 RPS15 RPS16 RPS17 RPS18 RPS19 RPS2 RPS24 RPS25 RPS27A RPS3 RPS3A RPS4X RPS5 RPS6 RPS7 RPS8 RPS9 RPSA RRBP1 RTCB RTRAF RUVBL1 RUVBL2 SAFB SAMD9 SARNP SART1 SART3 SCYL1 SCYL2 SEPTIN1 SEPTIN6 SEPTIN7 SEPTIN9 SERBP1 SERPINB9 SET SF1 SF3A1 SF3A3 SF3B1 SF3B3 SFPQ SFXN1 SH3KBP1 SKIC2 SKIC3 SLC25A11 SLC25A12 SLC25A13 SLC25A3 SLC25A5 SLC25A6 SLIRP SMAP2 SMARCA4 SMARCA5 SMARCAL1 SMARCC1 SMC1A SMC3 SMC4 SMC6 SMCHD1 SMNDC1 SMU1 SND1 SNRNP200 SNRNP70 SNRPD1 SNRPD2 SNW1 SON SPTAN1 SPTBN1 SQSTM1 SRBD1 SRP14 SRP68 SRPK1 SRPRA SRPRB SRRM2 SRSF1 SRSF10 SRSF7 SSB SSBP1 SSRP1 STAT1 STAU1 STIP1 STK10 STOML2 STRAP STT3B SUPT16H SUPT5H SYNCRIP TAF15 TAOK3 TAP1 TARS1 TBC1D10B TBL3 TCERG1 TCOF1 TCP1 TFAM TFG TFRC THOC2 THRAP3 THYN1 TIAL1 TLN1 TMEM214 TMPO TNIK TNRC6B TOP1 TOP2B TPI1 TPR TRAF1 TRAP1 TREX1 TRIM25 TRIM26 TRIM28 TRIP4 TRMT2A TSLIG3A TSLIG3B TSR1 TUBA1B TUBB TUBB4B TUBG1 TUFM TXLNA U2AF1 U2AF2 U2SURP UBA1 UBAP2 UBAP2L UBTF UFL1 UHRF1 UPF1 UPF3B UQCRC2 USP10 USP39 USP7 UTP14A VAPA VARS1 VASP VDAC1 VDAC2 VDAC3 VRK1 WARS1 WAS WASF2 WDR3 WDR36 WDR6 WRN XPO1 XRCC5 XRCC6 XRN1 XRN2 YARS1 YBX1 YBX3 YLPM1 YTHDC2 YTHDF2 YTHDF3 YWHAQ YWHAZ ZC3H11A ZC3H15 ZC3HAV1 ZFR ZNF207 ZNF598

Column: elife-103259-supp3.xlsx-Sheet1-Unnamed_3
Genes (292): ADNP AKAP8L ALKBH5 ALYREF ANP32A ANP32B ANP32E APEX1 API5 AQR ARID1A BCLAF1 BRD2 BRD4 BYSL C1orf52 C9orf78 CBX1 CCAR1 CCAR2 CCDC86 CCNK CD2BP2 CDC5L CDC73 CFDP1 CHAF1B CHD4 CHERP CHTOP CMTR1 CPSF1 CPSF6 CPSF7 CREB1 CSTF1 CSTF3 CTBP1 CTBP2 CTDSPL2 CTNNBL1 CWC15 CWC22 CWC27 DBR1 DCPS DDX17 DDX18 DDX27 DDX39A DDX39B DDX41 DDX42 DDX5 DDX50 DHX15 DHX16 DHX37 DHX38 DHX8 DHX9 DKC1 DNAJC8 DPF2 EBNA1BP2 EIF4A3 ELOA ERH ESF1 EXOSC10 EXOSC7 FAM50A FIP1L1 FTO FUBP1 GATAD2B GGH GNL3 GTF2E1 GTF2F1 GTF2F2 GTF2I GTF3C5 H4C1 HDAC2 HELLS HIRIP3 HMGB2 HMGB3 HNRNPA0 HNRNPA2B1 HNRNPA3 HNRNPAB HNRNPC HNRNPD HNRNPDL HNRNPH1 HNRNPK HNRNPL HNRNPM HNRNPR HNRNPU HNRNPUL1 HP1BP3 HTATSF1 IK ILF2 ILF3 IRF2BP1 KDM1A KHDC4 KHDRBS1 KHDRBS3 KHSRP KRR1 LIG3 LMNB1 LUC7L LUC7L2 LUC7L3 MATR3 MCM2 MCM3 MCM4 MCM5 MCM6 MED1 MFAP1 MIER1 MPHOSPH10 MSH6 MTA1 MTA2 MTREX MYBBP1A NAT10 NCBP3 NELFA NFYC NGDN NONO NOP2 NPM1 NRF1 NUCLEOLIN NUDT21 NVL PABPN1 PAPSS1 PARN PARP1 PBX1 PELP1 PES1 PHF10 PHF6 PLRG1 POLDIP3 POLR2A PPHLN1 PPIE PPIL4 PPP1R10 PPP1R8 PPWD1 PQBP1 PRCC PRPF19 PRPF39 PRPF4 PRPF40A PRPF6 PRPF8 PSME3 PSPC1 PTBP2 PUF60 QKI QRICH1 RAD50 RALY RAVER1 RBBP4 RBBP6 RBM10 RBM12 RBM15 RBM17 RBM22 RBM25 RBM26 RBM27 RBM33 RBM39 RBMX RCC1 RECQL RFC1 RNF20 RNF40 RPA1 RPRD1A RPRD1B RPRD2 RRP12 RTF1 S100A8 SAE1 SAP30BP SARNP SART1 SART3 SCAF4 SCML2 SDAD1 SETD1A SF1 SF3A1 SF3A3 SF3B1 SF3B2 SF3B4 SFPQ SFSWAP SLC4A1AP SMARCA4 SMARCA5 SMARCC1 SMARCE1 SMNDC1 SNRNP200 SNRNP70 SNRPA SNRPB2 SNRPE SNW1 SON SRRM2 SRRT SRSF1 SRSF10 SRSF11 SRSF2 SRSF3 SRSF5 SRSF6 SRSF7 SRSF9 SSB SSRP1 STAG2 STRBP SUPT16H SUPT5H SUPT6H TCEA1 TCERG1 TERF2IP TEX10 THOC6 THRAP3 THUMPD1 TKT TOP1 TOX4 TPR TRA2A TRA2B TRIM28 TSLIG3B TSPAN10 U2AF2 U2SURP UBA2 USP39 UTP3 VIRMA VRK1 WBP11 WBP4 WDHD1 WTAP XRCC5 XRCC6 XRN2 ZC3H13 ZC3H14 ZC3H4 ZNF148 ZNF207 ZNF768 ZRANB2
